Gene lists read by software from the paper's tables and supplementary files (Rummagene). Names were converted to human gene symbols, whatever the organism studied; row order is not kept.

Genes (994): AACS, ABCA1, ABCD4, ABCG1, ABI1, ABI3BP, ABTB2, ACAP1, ACD, ACER2, ACOD1, ADA2, ADAMTS17, ADAMTS4, ADAR, ADGRF1, ADRB3, AFAP1, AGPAT4, AGRN, AKAP7, ALAS1, ALCAM, ALG13, ALPK1, ALPL, ANG, ANGPTL6, ANKFY1, ANKRD33B, ANKRD35, ANKRD55, ANO8, ANO9, APOA4, APOBEC3B, APOH, AQP1, ARHGAP8, ARHGEF19, ARHGEF25, ARHGEF3, ARHGEF6, ARID4B, ARID5A, ARL4C, ARL5B, ARRDC3, ART3, ASB9, ASIC1, ASIC2, ASMTL, ATAD1, ATF3, ATF4, ATG4A, ATP10D, ATP11C, AZIN2, B2M, B3GALNT2, B4GALNT2, B4GALT1, B4GALT3, BAG1, BANK1, BATF2, BAZ1A, BBC3, BCL2A1, BCL2L14, BCL6, BECN2, BHLHE40, BIRC3, BLZF1, BMF, BMP4, BNIP2, BRSK1, BRSK2, BSPRY, BST2, BTC, BTG2, BTN1A1, BTN2A2, C1R, C1RL, C1S, C2, C2CD3, C4BPA, CAB39L, CALCOCO2, CAMK2D, CASP1, CASP10, CASP7, CATSPER1, CBX4, CCDC126, CCDC6, CCDC80, CCDC9, CCHCR1, CCL2, CCL20, CCL3L1, CCL4, CCL5, CCN1, CCNI2, CCR7, CD164L2, CD2, CD274, CD300A, CD40, CD44, CD47, CD68, CD74, CD83, CD86, CD9, CD99, CD99L2, CDHR4, CDHR5, CDK14, CDK3, CDKN2D, CEACAM19, CEBPB, CEP152, CERS5, CFAP100, CFAP126, CFAP157, CFAP69, CFLAR, CHAC1, CHAD, CHMP5, CHMP7, CHRD, CHSY1, CIITA, CKAP4, CLCN2, CLCNKA, CLDN16, CLIC4, CLIP2, CLK1, CLMP, CLN3, CLSTN3, CMPK2, CMTM5, CMTM6, CNDP2, CNOT4, CNP, COL11A2, COL16A1, COL18A1, COL27A1, CORO1A, CRADD, CREBRF, CRTC2, CRYAB, CSF2, CSRNP2, CSTB, CTSS, CUBN, CXCL10, CXCL11, CXCL8, CXCL9, CXCR5, CYBA, CYTH1, DAPK2, DAPK3, DAPP1, DAXX, DCAF5, DDIT3, DDO, DDX60, DENND3, DENR, DGKD, DGKH, DHRS11, DHRSX, DHX58, DLL4, DNAH12, DNAJB4, DNAJC13, DNPEP, DPPA2, DRAM1, DTX3, DTX3L, DUSP1, DUSP16, DUSP2, DUSP5, DYNC1I1, EBF4, EBI3, ECE1, EDN1, EEF1A1, EFNA2, EHD1, EHF, EIF2AK2, EIF4E3, ELANE, ELAPOR2, ELN, EMCN, ENO2, ENPP4, ENTPD4, ENTPD7, EPS8, EPSTI1, EPX, ERAP2, ERC2, ERGIC3, ESM1, ETFRF1, ETV3, ETV6, ETV7, EXOC3L4, F11R, FAM167B, FAM177A1, FAM193B, FAM219A, FAM237A, FAM3D, FAM76A, FAS, FBXL20, FBXO39, FBXO46, FBXO48, FBXO7, FCGR1A, FCHSD2, FCRLB, FER, FGF21, FGFR1OP2, FILIP1L, FMN1, FMNL1, FMNL3, FOXF1, FOXS1, FRMD3, FRMD4B, FRMD6, FRZB, FUNDC1, FUT1, FXR1, FYB1, FZD4, G0S2, GABRP, GADD45B, GAL3ST3, GALK1, GALNT16, GARIN5B, GATM, GBP1, GBP2, GCNT3, GDAP1, GGN, GGPS1, GGT5, GGTA1, GIMAP1, GIMAP4, GIMAP6, GIPC2, GIPR, GLCCI1, GLMP, GLTPD2, GM2A, GMFG, GMIP, GMPR, GNA13, GNA15, GNB4, GNG10, GNG11, GOLGA7B, GOSR1, GPBP1, GPBP1L1, GPR155, GPR4, GPR84, GRAMD2A, GSAP, GTPBP2, GUCA1A, GUCY2D, HCAR2, HDAC9, HECA, HERC5, HERC6, HES4, HEY1, HHAT, HIC1, HIF1A, HIVEP1, HMGN4, HOXC8, HOXD13, HS3ST6, HSCB, HSPA1L, HSPB2, HSPB7, HYCC2, ICAM1, ID3, IDO1, IDO2, IER3, IER5, IFI35, IFI44, IFI44L, IFI6, IFIH1, IFIT1, IFIT2, IFIT3, IFITM1, IFITM3, IFNAR2, IFNB1, IFNGR2, IFNL1, IFNL3, IFNLR1, IFT25, IGFBP4, IGFBP6, IKBKB, IL10RB, IL11, IL12A, IL12B, IL12RB1, IL15RA, IL17C, IL17RC, IL19, IL1A, IL20, IL20RA, IL22RA1, IL23A, IL27, IL2RA, IL34, IL4I1, IL6, IL7R, ING4, INKA1, INSIG1, INTS10, IQSEC2, IRAK2, IRF1, IRF2, IRF2BP2, IRF5, IRF7, IRF9, ISG15, ISG20, ITGA1, ITGA5, ITGB3, ITGB6, ITGB7, ITPKC, ITSN1, IZUMO1, IZUMO1R, JADE2, JAK2, JCAD, JKAMP, KAT6B, KCNIP1, KCNJ2, KCTD12, KHNYN, KIF12, KIF1A, KIF3A, KLHDC1, KLHL15, KLHL5, KMT2E, KPNA7, KRT15, LACTB, LANCL2, LCP2, LDLR, LEFTY2, LEMD1, LENG1, LENG8, LGALS3BP, LGALS8, LGALS9, LIF, LIG4, LINGO2, LITAF, LIX1L, LMCD1, LMO2, LONRF1, LOXL3, LPCAT4, LRFN1, LRP10, LRRN4CL, LSAMP, LSP1, LTBP2, LTC4S, LY75, MAD2L2, MAP1LC3A, MAP3K13, MAPKAPK2, MARCKSL1, MARS2, MATN3, MAU2, MCF2L, MCL1, MDK, MED13L, MEF2D, MEFV, MEIOSIN, MFGE8, MFSD12, MFSD2A, MGST3, MLKL, MLLT11, MLLT3, MMP12, MMP20, MMP7, MOB3C, MORC3, MOSPD1, MOV10, MPP2, MSX1, MTMR11, MTMR4, MUC13, MUC20, MX1, MX2, MYBPC2, MYBPH, MYCL, MYNN, MYO1G, MYOM3, MYOZ1, N4BP1, N4BP2L2, NAGK, NAMPT, NAT14, NCCRP1, NCOA3, NDRG4, NEDD9, NEMP2, NEURL3, NEUROG2, NFKB2, NFKBIA, NFKBID, NFKBIE, NFKBIL1, NGF, NGFR, NHLRC2, NKX3-1, NLRC5, NLRP3, NMI, NOAZFP, NOCT, NOS2, NPC2, NPR1, NPR2, NPR3, NR1H2, NR4A3, NRAP, NUAK2, NUB1, NUCB1, NUDT9, NUPR1, NXPE3, NXPH3, OAS1, OAS2, OASL, OGFR, OGFRL1, OGT, OLR1, OPTC, OPTN, OS9, OSTM1, OTUD5, PAK6, PAQR7, PARP10, PARP11, PARP12, PARP14, PARP3, PARP9, PBX4, PCGF2, PCYOX1, PDCD1, PDCL2, PDE1B, PDE4B, PDIA5, PEAK1, PELO, PELP1, PET100, PEX5, PFKFB4, PGLYRP2, PHC1, PHC3, PHF1, PHF11, PHYHD1, PI4K2B, PIK3R5, PIWIL4, PJA2, PLA2G4B, PLAC8, PLAU, PLAUR, PLCB1, PLD2, PLEKHA4, PLIN3, PLSCR1, PLXDC1, PMAIP1, PML, PNKP, PNPLA3, PNPT1, PODXL, POFUT3, POLR3GL, POU2F2, POU6F1, PPIF, PPM1K, PPP1R15A, PPP1R18, PPP1R1B, PPP2R3C, PPP4R4, PPTC7, PRAG1, PRAME, PRDM8, PRELP, PREX1, PRKCG, PRKD2, PRKG1, PRNP, PROCR, PRRT2, PRSS56, PRUNE2, PSMA2, PSMA6, PSMB10, PSMB8, PSMB9, PSME1, PSME2, PSMF1, PTGIR, PTGS1, PTGS2, PTOV1, PTPN12, PTPRH, PWWP3B, PXK, R3HCC1L, RAB20, RAB26, RAB2B, RAB3B, RAB8B, RABL3, RASGRP1, RASIP1, RASSF2, RASSF4, RASSF5, RBCK1, RBMS2, RBP5, RCAN1, RCSD1, REL, RFTN2, RFX5, RGCC, RGL1, RGS16, RGS17, RHBDD1, RHBDF2, RHBG, RHCG, RHOB, RHOV, RICTOR, RIDA, RIGI, RINL, RIPK2, RIPK3, RMI1, RNASEL, RND1, RND3, RNF114, RNF122, RNF19A, RNF19B, RNF24, RNF44, ROBO3, RPAP3, RRAS2, RSAD2, RTN1, RTP4, RUBCN, S100A1, S100A13, S100A14, S100A16, S100A3, S100A4, S100A5, S1PR5, SAA2, SAMD8, SAMHD1, SAT1, SBSN, SCARB2, SCN3B, SCNN1G, SDC2, SDCBP, SDR39U1, SDS, SEC24B, SECTM1, SEMA3B, SEMA4B, SEMA7A, SENP7, SERPING1, SETX, SGCA, SGSH, SH2B3, SHISA5, SHOX2, SIGLEC1, SIGLEC11, SIM1, SIPA1L1, SLC12A7, SLC13A2, SLC15A3, SLC1A2, SLC1A4, SLC22A5, SLC25A28, SLC25A40, SLC25A47, SLC27A3, SLC28A1, SLC2A12, SLC2A6, SLC41A1, SLC45A3, SLC46A2, SLC4A7, SLC52A3, SLC5A1, SLC5A3, SLC5A4, SLC6A12, SLC6A13, SLC71A2, SLC9A1, SLCO5A1, SMAD1, SMAD7, SMAGP, SMCHD1, SMG1, SMG9, SMPD1, SMPX, SNAPC1, SNN, SNX25, SNX6, SOCS1, SOCS3, SOD2, SOX9, SP1, SP110, SP140, SP7, SPAG9, SPATA1, SPATA13, SPATC1, SPG11, SPINK14, SPN, SPTBN1, SPX, SQOR, SRC, SRP54, SRPX2, SSC5D, SSU72, SSUH2, STAMBP, STARD3, STARD5, STAT1, STAT2, STAT4, STAT5A, STEAP1, STEAP2, STING1, STK11, STK3, STK38L, STMN4, STN1, STOML1, STRN3, STX11, STX17, STX1B, STX4, SUSD3, SWAP70, SWT1, SYPL2, TAB2, TAC4, TAGAP, TAMALIN, TANK, TAP1, TAP2, TAPBP, TAPBPL, TBC1D10A, TBC1D22B, TBK1, TBX1, TBX20, TCIRG1, TDRD7, TEC, TENT5A, TFPI2, TGFB1, TGFB3, TGM2, THEMIS2, THPO, THSD7A, TICAM1, TIFA, TIMP1, TINAGL1, TLDC2, TLR1, TLR2, TLX3, TMBIM1, TMEM106A, TMEM140, TMEM150B, TMEM151B, TMEM176B, TMEM190, TMEM243, TMEM268, TMEM39B, TMEM45B, TMEM50A, TMEM62, TMEM74, TMIGD1, TMPRSS6, TMTC1, TNF, TNFAIP2, TNFAIP3, TNFAIP6, TNFRSF9, TNFSF10, TNFSF13B, TNFSF9, TNIP1, TNP2, TNRC6B, TOB1, TOR3A, TPM2, TRAF1, TRAF2, TRAF3IP2, TRAFD1, TRAIP, TRANK1, TRAPPC6B, TREX1, TRIM14, TRIM21, TRIM25, TRIM26, TRIM33, TRIM38, TRIM39, TRIM40, TRIM54, TRIM56, TRIP10, TRPS1, TSLIG3C, TSPO, TSPO2, TTC7A, TTF2, TVP23B, TXNIP, TXNRD3, TYK2, UBA1, UBA3, UBD, UBE2D1, UBE2E2, UBE2H, UBE2L6, UBE2R2, UBE2Z, UFC1, UGCG, UNC13D, UNC45B, UPF2, UPP1, USP11, USP18, USP20, USP33, USP8, VASH1, VASH2, VCAM1, VCPIP1, VEGFA, VEZT, VHL, VMO1, VPS37C, VWA5A, WARS1, WASHC4, WBP2, WFDC1, WNT6, XBP1, XIAP, XKR9, XRN1, YPEL2, YPEL4, ZBED1, ZBP1, ZBTB17, ZBTB21, ZBTB43, ZBTB5, ZC3H12A, ZC3H12C, ZC3HAV1, ZCCHC2, ZCWPW1, ZEB1, ZEB2, ZER1, ZFAND4, ZFC3H1, ZFP36, ZFP36L1, ZFYVE19, ZFYVE26, ZHX2, ZMYND15, ZNF143, ZNF263, ZNF33B, ZNF341, ZNF385C, ZNF41, ZNF467, ZNF565, ZNF710, ZNFX1, ZNRF1, ZYG11B, ZYX
Column: 12985_2024_2611_MOESM1_ESM.xlsx-Sheet_1-NAME

Genes (1172): A4GALT, AAR2, AATF, ABCE1, ABCF1, ABCF2, ABCG2, ABHD17C, ABT1, ACE2, ACOXL, ADCY6, ADHFE1, ADI1, ADORA2B, ADPGK, ADPRS, AGBL3, AGO3, AGPAT3, AGPAT5, AGXT, AHCTF1, AHSG, AKAP5, AKNA, AKR1E2, ALDH3B1, ALDH4A1, ALDH5A1, ALG1, ALKBH1, ALYREF, ANAPC7, ANKLE2, ANKRD13B, ANKRD13C, ANKRD40, ANKRD52, ANKS1A, ANKS6, ANP32B, ANXA7, AP3S2, APEX1, APH1A, APOA1, ARB2A, AREL1, ARGLU1, ARHGEF10L, ARL10, ARL2, ARL2BP, ARMC2, ARMC9, ARPC5L, ASB15, ASNSD1, ASPNAT, ASXL3, ATG13, ATG16L1, ATP23, ATP6V0A2, ATP6V1A, AURKAIP1, AXDND1, AXIN1, B3GALT6, B9D1, BAG6, BARX2, BBOF1, BBS5, BCAS2, BCDIN3D, BCLAF1, BICC1, BICDL1, BIVM, BLMH, BLOC1S1, BLVRB, BMP2K, BMX, BOD1, BOD1L1, BOP1, BRAT1, BRIX1, BRMS1, BTAF1, BUB3, BUD23, C1GALT1, C1QBP, CACHD1, CACYBP, CALML4, CAMKK2, CAMLG, CAPN6, CARD10, CATIP, CATSPERQ, CBFA2T3, CCDC137, CCDC160, CCDC30, CCDC38, CCDC59, CCDC66, CCDC86, CCDC88C, CCNA2, CCNB1, CCNC, CCND2, CCNT2, CCS, CDCA4, CDK20, CDK2AP1, CDK5RAP1, CDK9, CDKL4, CDKN1C, CDT1, CEBPZ, CELF1, CENPA, CENPN, CENPV, CEP295, CERS1, CETN2, CFAP251, CFAP263, CFAP44, CFAP52, CFAP61, CFAP70, CFAP73, CFAP97, CHAF1A, CHCHD1, CHMP6, CHRAC1, CIRBP, CLINT1, CLOCK, CLTB, CLUH, CMC2, CNBP, CNOT1, CNOT10, CNOT11, CNOT2, CNOT7, CNPY3, CNTRL, COIL, COL1A2, COMMD3, COMMD9, COPRS, COPS7B, COPS8, COQ10A, COQ2, COQ7, COX10, CPT1A, CREB3L4, CRIM1, CRK, CRLS1, CRNKL1, CSTF1, CSTF2, CTCF, CTNNBL1, CTPS1, CTU2, CUL5, CWC15, CYB5B, CYP26A1, D2HGDH, DBF4B, DBR1, DBT, DCAF15, DCLRE1A, DCTN5, DCTPP1, DCUN1D5, DDX1, DDX11, DDX18, DDX19A, DDX21, DDX27, DDX28, DDX31, DDX39A, DDX39B, DDX47, DDX49, DDX51, DDX52, DDX55, DDX56, DHX33, DHX35, DHX36, DHX38, DHX8, DIPK1A, DKC1, DLEC1, DMAC2L, DMWD, DMXL2, DNAAF1, DNAAF11, DNAAF5, DNAJA2, DNAJB13, DNAJC11, DNAJC2, DNAJC27, DNAJC7, DNAJC8, DNAJC9, DNAL4, DNALI1, DNER, DNPH1, DNTTIP2, DOHH, DOLPP1, DONSON, DPF2, DPH1, DPH2, DRC12, DRC2, DROSHA, DTWD1, DUS2, DUS3L, DUS4L, DYNC1LI1, DYNC2I2, DYNLL1, DYNLT4, DYNLT5, E2F1, E2F5, E2F6, E2F8, EAF1, EBNA1BP2, ECHDC2, ECPAS, ECT2, EDARADD, EDRF1, EEFSEC, EFCAB12, EI24, EID1, EIF1AD, EIF2B4, EIF2S2, EIF3A, EIF3B, EIF3J, EIF4A1, EIF4A3, EIF4E, EIF4E2, EIF5A, ELAC2, ELOA, ELP2, ELP3, ELP5, EMC8, EMG1, ENO3, ENO4, ENTPD6, ENY2, EPHX2, EPS15L1, ERCC2, ERCC3, ERCC6, ESF1, ETF1, EXOC6, EXOSC2, EXOSC4, EXOSC5, EXOSC6, EXOSC8, EXOSC9, EXT2, EZH2, FAM124A, FAM149A, FAM168B, FAM219B, FAM222B, FAM81A, FARSA, FASTKD2, FASTKD4, FBRSL1, FBXL14, FBXO21, FBXO38, FBXW7, FCF1, FHAD1, FHDC1, FHL1, FIGN, FKBPL, FOXC1, FOXK2, FOXRED1, FTL, FTSJ1, FTSJ3, FUS, G3BP1, GABPA, GALNT14, GAR1, GATAD2A, GATD1, GDF1, GEMIN4, GET1, GET3, GLE1, GLYR1, GMPS, GNG4, GNL1, GNL3, GNL3L, GNPTG, GON7, GOPC, GPALPP1, GPAM, GPAT4, GPATCH4, GPN1, GPR137B, GPR39, GPR75, GPT2, GRAMD2B, GRB14, GRHPR, GRPEL1, GRWD1, GSR, GSTA4, GTF3C3, GTF3C4, GTPBP3, GTPBP4, GTSE1, H2AZ1, HACL2, HADHA, HASPIN, HAUS2, HAUS4, HAUS5, HDAC6, HEATR1, HGH1, HINFP, HINT1, HINT2, HINT3, HIPK3, HIRIP3, HJURP, HKDC1, HMGN2, HMGXB3, HNF1A, HNF4A, HNRNPA0, HNRNPA1, HNRNPAB, HNRNPC, HNRNPD, HNRNPF, HNRNPL, HNRNPLL, HNRNPM, HNRNPR, HOXD1, HOXD9, HSF1, HSF2BP, HSPA14, IAH1, ICA1, IFRD2, IFT140, IFT52, IFT56, IL11RA, IL33R, IL6ST, ILF2, ILF3, ILKAP, IMP3, IMPDH2, ING3, INIP, INO80B, INTS14, IPO4, IQCE, ISCU, ISG20L2, ITFG2, ITGA4, ITPRIP, JADE1, JMJD6, JPT1, KANK1, KANSL3, KAT2A, KAT6A, KATNA1, KBTBD11, KBTBD4, KCTD20, KHSRP, KIAA0753, KIAA1143, KIF18B, KIF23, KLF16, KLF2, KLF3, KLHDC4, KLHDC7A, KLHL11, KLHL21, KLHL26, KMT5A, KNOP1, KPNA1, KPNA3, KRI1, KRR1, KTI12, LAMB1, LAMC1, LAMTOR3, LARP1, LARP1B, LARP7, LAYN, LCLAT1, LEF1, LHPP, LIMCH1, LINS1, LIPT2, LMBRD2, LMNB1, LNX2, LRP8, LRRC27, LRRC43, LRRC8B, LSG1, LSM12, LSM3, LSM5, LSM6, LSM7, LTV1, LZTS3, MAGOH, MAGOHB, MAK, MAK16, MAL, MAN2A2, MAN2C1, MANEAL, MAP1A, MAP2K4, MAP2K6, MAP3K3, MAP6D1, MAP7, MAPK6, MAPKAPK5, MARK3, MATR3, MAZ, MBD6, MBNL3, MCAT, MCCD1, MCM2, MCM3, MCMBP, MCRIP2, MCUR1, MDN1, MDP1, MEAF6, MED19, MED27, MED30, MED4, MED8, MED9, METAP1, METTL17, METTL2A, MIA2, MICALL1, MID1, MIDN, MIEF1, MIGA2, MINDY4, MKI67, MLF1, MLST8, MLYCD, MON1A, MORN2, MORN4, MORN5, MRM2, MRM3, MRPL11, MRPL15, MRPL48, MRPL49, MRPL51, MRPS18A, MRPS18B, MRPS24, MRPS25, MRPS26, MRPS30, MRPS31, MRPS7, MRTO4, MSMB, MSRB2, MTA2, MTARC1, MTDH, MTERF3, MTIF2, MTRR, MTX1, MYL5, MYL9, NAA15, NAA25, NAA40, NAA50, NAF1, NAP1L5, NAPA, NASP, NAT10, NAXE, NCBP3, NCDN, NCLN, NDUFAF4, NECAP1, NEDD4L, NEK10, NELFA, NFATC2, NFE2L2, NFYB, NGRN, NHSL3, NIFK, NIP7, NKRF, NLE1, NLK, NLN, NME3, NMNAT2, NMRAL1, NOB1, NOC3L, NOC4L, NOL11, NOL6, NOL8, NOL9, NOLC1, NOM1, NOP14, NOP58, NPM3, NQO1, NR2F2, NR2F6, NRCAM, NREP, NRG4, NSFL1C, NSMCE3, NSMCE4A, NSUN2, NSUN4, NT5C3B, NT5DC3, NT5M, NTHL1, NTMT1, NTS, NUBP2, NUCLEOLIN, NUDC, NUDT17, NUFIP1, NUP133, NUP153, NUP188, NUP210, NUP214, NUP58, NUP62, NUP85, NUP98, NUS1, NUTF2, NXT1, OAZ3, ODAD2, ODAD3, ODC1, ORC6, OSGIN2, OTUD3, OTULIN, OVCA2, P2RY1, PACRGL, PAIP1, PALB2, PANK1, PANK2, PANK3, PARVB, PAXIP1, PBX1, PCBP2, PCNA, PCNX4, PDAP1, PDLIM1, PEMT, PES1, PET117, PEX11A, PEX11B, PEX14, PFKFB2, PGD, PGGT1B, PHAX, PHF5A, PHGDH, PHYHIPL, PHYKPL, PIGH, PIGO, PIGQ, PIGW, PIGX, PIK3C2A, PINX1, PIR, PITHD1, PKD2, PKIG, PKN3, PLAA, PLCG2, PLEC, PLEKHF2, PLK3, PLRG1, PMF1, PMM2, PNN, PNO1, POC1A, POGLUT1, POLD3, POLE2, POLE3, POLE4, POLR1B, POLR1E, POLR1F, POLR1G, POLR2C, POLR2E, POLR2F, POLR2G, POLR2H, POLR3A, POLR3D, POLR3E, POLR3F, POLR3H, POLRMT, POP7, POR, POU4F1, PPARGC1B, PPAT, PPEF1, PPID, PPIE, PPIG, PPIH, PPIL1, PPIL6, PPM1D, PPM1G, PPP1R16A, PPP1R1A, PPP1R8, PPP2R5E, PPP6C, PPWD1, PQBP1, PREB, PRKAG2, PRMT5, PRMT6, PROB1, PRP4K, PRPF19, PRR3, PRSS12, PRTG, PRXL2C, PSMB3, PSMD11, PSMD7, PSME3, PSMG1, PSMG3, PSPC1, PTBP1, PTCD3, PTGR1, PTP4A1, PTPA, PTPMT1, PTPN2, PUS1, PUS3, PUS7L, PWP1, PWP2, PWWP2A, PXMP2, PYCR3, PYGB, QRSL1, QSOX2, RAB11FIP3, RAB14, RAB23, RAB27A, RABL2B, RAD18, RAD51D, RAE1, RANBP3, RANGAP1, RASD1, RASSF8, RBM10, RBM17, RBM19, RBM22, RBM28, RBM3, RBM38, RBM39, RBM47, RBMX, RCBTB2, RCC1, RCC2, RDH13, REEP2, RELL1, RELT, RETREG2, REV1, REV3L, REXO1, REXO4, RFC3, RIN1, RIOK1, RIOK2, RIOX2, RITA1, RNASEH1, RNF121, RNF14, RNF141, RNF182, RNF220, RNF4, RNFT2, RNPC3, RNPS1, ROPN1L, RPAIN, RPF1, RPF2, RPIA, RPL30, RPL35, RPL7L1, RPP25L, RPP30, RPP38, RPP40, RPRD1B, RPS19BP1, RPS23, RPS27, RRN3, RRP12, RRP7A, RRP8, RSL1D1, RSPH14, RUFY1, RUVBL1, RUVBL2, RWDD1, RXYLT1, RYK, SACK1G, SACK1H, SACS, SAE1, SAFB, SAFB2, SAR1B, SAXO2, SCAF4, SCAP, SCARF2, SCD5, SCLY, SCML1, SCP2, SCUBE2, SDCCAG8, SDHAF1, SELENOH, SELENOI, SENP5, SERHL2, SET, SETD4, SF3A1, SF3A2, SF3B2, SF3B4, SFSWAP, SFXN2, SH3BP2, SH3BP5, SH3GL1, SH3RF2, SH3TC1, SHF, SIGMAR1, SIM2, SIRAL2, SKP2, SLC15A4, SLC16A1, SLC16A6, SLC16A7, SLC25A15, SLC25A21, SLC25A26, SLC25A33, SLC25A44, SLC25A5, SLC25A53, SLC35B2, SLC35D1, SLC35G1, SLC36A1, SLC3A2, SLC43A2, SLC43A3, SLC46A3, SLC49A4, SLC67A2, SLC7A5, SLC7A6, SLX9, SMAD5, SMARCA5, SMARCE1, SMIM20, SMKR1, SMPD2, SMYD5, SNAPC5, SNIP1, SNRNP40, SNRNP70, SNRPA, SNRPC, SNRPD1, SNRPF, SNRPG, SNX5, SORL1, SOX17, SPACA9, SPAG1, SPATA17, SPATS2, SPCS1, SPDL1, SPECC1, SPEF1, SPNS2, SPPL3, SPRYD4, SRM, SRSF1, SRSF11, SRSF2, SRXN1, STARD7, STAU1, STK35, STMN1, STOML2, STOX1, STRAP, STX3, SUMF1, SUPV3L1, SURF2, SURF6, SUV39H1, SUZ12, SYDE1, SYNCRIP, SYNE1, SYS1, TADA2A, TADA2B, TAF1C, TAF3, TAF9, TAMM41, TBC1D17, TBL3, TBP, TBX2, TCFL5, TCHP, TCOF1, TCTA, TDG, TEFM, TEN1, TENT2, TENT4A, TEX10, TFAP4, TFDP1, TFPT, THAP12, THAP4, THOC1, THOC3, THRAP3, THUMPD1, THUMPD3, THY1, TIMM10, TIMM13, TIMM17A, TIMM17B, TIMM22, TIMM50, TIMM8A, TIMMDC1, TKT, TM2D3, TM7SF2, TM7SF3, TMA16, TMED6, TMEM131L, TMEM177, TMEM178A, TMEM192, TMEM201, TMEM254, TMEM67, TMT1A, TMX2, TMX4, TOE1, TOMM20, TOP1MT, TP53BP2, TP73, TPMT, TPRKB, TPRN, TRAPPC6A, TRDMT1, TRIAP1, TRIM2, TRIM28, TRIP13, TRMT1, TRMT112, TRMT13, TRMT1L, TRMT2A, TRMT5, TRMT6, TRNAU1AP, TSHZ1, TSNAXIP1, TSR1, TSR2, TSSC4, TTC14, TWNK, TXLNG, TXNDC11, TYMS, TYW1, TYW2, U2AF1, U2AF2, U2SURP, UBAC1, UBAP2L, UBE2E3, UBE2G1, UBE2J2, UBE2V1, UBIAD1, UBOX5, UBTD2, UCK2, UFD1, UMPS, UPK3BL2, URB1, URM1, USP1, USP16, USP31, USP36, UTP14A, UTP15, UTP23, UTP3, UTP4, UTP6, VAC14, VIL1, VPS72, VRK1, WAC, WAPL, WDCP, WDR18, WDR3, WDR33, WDR5, WDR73, WDR75, WDR77, WIZ, WNT16, WNT5A, XRCC2, YEATS4, YRDC, YTHDF2, ZBTB38, ZBTB39, ZBTB44, ZC3H12B, ZC3H14, ZC3H18, ZC3HC1, ZCCHC10, ZCCHC18, ZCCHC9, ZDHHC1, ZDHHC16, ZFAND2B, ZFP1, ZFP91, ZKSCAN1, ZMYM1, ZMYND10, ZMYND19, ZMYND8, ZNF112, ZNF207, ZNF282, ZNF362, ZNF428, ZNF451, ZNF48, ZNF512B, ZNF574, ZNF593, ZNF623, ZNF644, ZNF658, ZNF7, ZNHIT6, ZNRD2, ZPR1, ZSCAN25, ZZZ3
Column: 12985_2024_2611_MOESM1_ESM.xlsx-Sheet_2-NAME

Genes (696): AAAS, ABCB10, ABCB8, ABCD3, ABCF3, ACAD11, ACADVL, ACO2, ACOX1, ACP1, ACTL6A, ACTR10, ACTR3B, ADARB1, ADGRL2, AFF4, AGFG1, AGGF1, AGTPBP1, AIFM1, AK3, AKIP1, AKR1A1, AKT2, ALG2, ALG9, ALKBH6, ALMS1, ANAPC15, ANAPC4, ANKHD1, ANKMY1, ANKRD16, ANKRD29, ANKS4B, AP1M2, AP2S1, AQR, ARF4, ARF5, ARHGAP1, ARHGAP29, ARHGAP35, ARIH1, ARL3, ARL5A, ARL6IP4, ARSB, ASB8, ASCC2, ASPSCR1, ATG2B, ATMIN, ATP5F1A, ATP5F1C, ATP5MC2, ATP5MC3, ATP5MG, ATP5PB, ATP5PD, ATP5PO, ATP6V0D1, ATP6V1D, ATP9A, ATPAF1, ATR, ATXN1, AVL9, BACE1, BCAS4, BCAT2, BCL2L13, BICD1, BLVRA, BTBD8, CABLES2, CAPZA2, CARM1, CARS2, CAT, CC2D1B, CC2D2A, CCDC167, CCDC47, CCDC90B, CCDC91, CCM2, CDC123, CDC14B, CDC16, CDCA7L, CDK5RAP2, CENATAC, CENPB, CENPO, CENPX, CEP128, CFAP119, CFL2, CHCHD2, CHCHD3, CHEK1, CHP1, CHPF, CIAO2A, CLCN3, CLPTM1L, CLPX, CLSPN, CMIP, CNN2, CNOT6, COMMD1, COMMD6, COMMD7, COPS3, COPS5, COPS6, COQ3, COQ4, COQ5, COQ6, COX6C, COXFA4, CPAP, CPOX, CPSF2, CPSF3, CPTP, CRYZL1, CS, CSDE1, CT55, CTDSP1, CTDSP2, CUL1, CYB5R1, DALRD3, DCAF13, DDX19B, DDX42, DERL1, DGCR6L, DHPS, DIABLO, DLAT, DLGAP5, DMAC2, DNAJB11, DNAJC10, DNAJC15, DPH5, DPM2, DTD1, DTL, DUS1L, DUT, DXO, DYNC2I1, DZIP1, E2F4, ECSIT, EFHC1, EIF1AX, EIF4EBP2, ELAC1, ELOB, ELOVL1, EMC10, EME1, EML4, ENOPH1, ENOSF1, ENTPD5, EPB41, EPRS1, EPS8L2, ERCC6L, ERGIC2, ESYT3, ETAA1, ETFA, ETFDH, EXD1, EXOC2, EXOC3, EXTL2, FAF1, FAF2, FAM110C, FAM81B, FANCG, FBXL17, FBXO22, FBXO3, FBXO9, FBXW2, FDXACB1, FGF22, FH, FIGNL1, FIS1, FKBP15, FKTN, FLAD1, FN3K, FN3KRP, FOXO3, FTO, G3BP2, GALC, GALNT11, GALT, GANAB, GAPVD1, GCN1, GDE1, GDI2, GET4, GFM1, GGA2, GGACT, GLUD1, GNA11, GNPAT, GOLM2, GORASP2, GPATCH11, GPC1, GPR107, GPX8, GSTO1, GTF2F2, GTF2H4, GTF2I, H3-3A, HARS1, HAUS3, HAUS6, HDHD5, HEATR6, HIGD2A, HMBS, HMGB1, HNRNPUL1, HOXA6, HPRT1, HSPA4, HSPB8, HTATSF1, HUWE1, IARS1, IARS2, IDE, IDH3G, IFT22, IFT80, IFT88, IMP4, INHBA, INTS1, IPO11, IPO5, IPO7, ITGA2B, ITPA, JMJD4, KCMF1, KCTD3, KDM4A, KHDRBS1, KHK, KIAA2013, KIF2C, KIF5B, KIFC1, KLHL20, KPNB1, KPTN, KRTCAP2, L3HYPDH, LAMTOR1, LAMTOR2, LAMTOR4, LARP4B, LAS1L, LBX1, LDAH, LIN54, LIN7C, LRP12, LRRC28, LRRC58, LYPLA1, LYPLA2, MACROH2A1, MAL2, MALL, MAN1B1, MANF, MAP1LC3B, MAP3K4, MAP4K5, MAP9, MAPKBP1, MBD3, MBLAC1, MBTPS1, MCPH1, ME2, ME3, MED22, MED23, MED29, MEGF6, METTL26, METTL8, MFSD8, MGA, MGRN1, MICOS10, MIGA1, MIMS2, MIPEP, MIX23, MKRN1, MLX, MMGT1, MPG, MPLKIP, MPP1, MRI1, MRPL13, MRPL16, MRPL18, MRPL2, MRPL23, MRPL28, MRPL30, MRPL42, MRPL55, MRPS11, MRPS14, MRPS15, MRPS2, MRPS23, MRPS28, MRPS35, MSI2, MSL3, MTCH1, MTRF1, MYEF2, MYH10, NACC1, NAE1, NAP1L4, NAPEPLD, NAPG, NARS1, NCAPG2, NCS1, NDUFA10, NDUFA11, NDUFA9, NDUFAF1, NDUFB2, NDUFC2, NDUFS2, NDUFS5, NDUFS8, NDUFV1, NEDD8, NEK11, NEK2, NEK4, NELFCD, NEMF, NF2, NFIC, NIPBL, NNT, NOL7, NSMF, NUCKS1, OAT, OLA1, OPA1, ORC5, OTUD6B, OXA1L, OXLD1, PABPC4, PACS2, PAFAH1B2, PARG, PARK7, PARL, PARN, PARP1, PARP2, PCCA, PCCB, PCIF1, PCMT1, PCNT, PCTP, PCYT2, PDCD11, PDCD5, PDHA1, PDHB, PGRMC2, PHF3, PHKB, PHOSPHO2, PI4KA, PIGG, PIGM, PIGP, PIN4, PKN1, PLAGL1, PLEKHA8, PLEKHM3, PLPP1, PLPP2, PLXNA1, PLXNB2, PMPCB, POLDIP2, POLG2, POLR2I, POLR3B, POMK, POP4, PPCDC, PPP1R13B, PPP2R1A, PPP6R2, PRC1, PRDX1, PRDX3, PRELID1, PRKAB1, PRKACB, PRKAG1, PRKD3, PRKG2, PRMT7, PROSER3, PSMB7, PSMC2, PSMC3, PSMC6, PSMD1, PSMD13, PSMD14, PSMD3, PTK7, PTPN3, PTTG1, PURA, PUS10, PYCR2, QTRT1, RAB10, RAB11B, RAB11FIP2, RAB1A, RAB34, RABGGTB, RAD23B, RAMAC, RAP2A, RARS1, RBBP5, RBM33, RDX, RER1, REXO2, RFT1, RFX1, RHOBTB2, RHOBTB3, RHOT1, RIC3, RINT1, RPE, RPGRIP1L, RPH3AL, RPL10A, RPL13, RPL22, RPL23A, RPL27A, RPL4, RPL8, RPS12, RPS15, RPS18, RPS21, RPS25, RPS6, RPS6KA3, RPSA, RRAGB, RREB1, RTEL1, RTN4RL2, SAC3D1, SAP30, SCCPDH, SDHA, SDHAF2, SELENOF, SELENON, SELENOO, SEPHS1, SERAC1, SERF2, SF3B5, SFT2D1, SFXN1, SGO2, SGSM3, SGTA, SH3TC2, SHCBP1, SHROOM2, SIRT3, SIRT4, SKP1, SLC10A3, SLC16A5, SLC22A23, SLC25A1, SLC25A23, SLC25A3, SLC25A32, SLC25A39, SLC30A6, SLC34A3, SLC35C1, SLC38A12, SLC38A5, SLC39A11, SLC4A1AP, SLC52A2, SLC60A2, SLC9A6, SLIRP, SLN, SLTM, SMARCA1, SMARCA4, SMARCAD1, SMARCD1, SMC1A, SMC4, SMC6, SMU1, SNRNP25, SNX30, SPECC1L, SPHK2, SPIN3, SPPL2B, SPRED2, SRP14, SRRD, SSRP1, SSX2IP, ST3GAL3, ST8SIA1, STAM, STK4, STUB1, STX8, SUCLA2, SUCLG1, SUGCT, SVIP, SYNRG, TACC3, TAF12, TAF13, TAF1B, TAF6, TALDO1, TARBP1, TATDN1, TBC1D13, TBC1D14, TCF19, TDP1, THADA, THOC7, TIMM8B, TMEM127, TMEM147, TMEM150A, TMEM160, TMEM164, TMEM175, TMEM181, TMEM208, TMEM231, TMEM242, TMEM245, TMEM258, TMSB15B, TNFAIP1, TOM1L1, TOMM22, TOMM70, TPRA1, TPRG1L, TRAPPC13, TRAPPC5, TRIO, TRMT11, TROAP, TSEN2, TSKU, TSPAN13, TTC21B, TTC39A, TTK, TTL, TTLL12, TULP3, TULP4, TUT4, TWF1, TXN2, TXNDC15, TXNDC17, TXNL4A, TXNRD2, UBAC2, UBE2D4, UBE2L3, UBE2M, UBE2T, UBE2V2, UBL5, UBR5, UCHL5, UFM1, UQCC1, UQCRB, UROD, USP27X, USP4, USP47, USP7, UXT, VBP1, VEGFB, VIRMA, VMA12, VOPP1, VPS26C, VPS28, WASHC5, WDFY3, WDR38, WDR7, WDR89, WIPF2, WIPI2, WRAP73, XPC, YBX1, YWHAQ, ZCCHC17, ZDHHC7, ZDHHC9, ZFAND1, ZFHX3, ZHX1, ZMAT5, ZMYM6, ZNF213, ZNF322, ZNF575, ZNF605, ZNF652, ZNF697, ZNF770, ZNF771, ZNF839, ZNRF2, ZRANB1, ZZEF1
Column: 12985_2024_2611_MOESM1_ESM.xlsx-Sheet_3-NAME

Genes (198): ABCC3, ABLIM2, ADA, AEBP1, AGR2, ANGPTL2, ANO5, APOLD1, ARG1, ARL13B, ASB3, AVP, BACE2, BAHCC1, BCHE, BCOR, BGN, BPIFB2, BPIFB4, BPIFB6, BSG, C1QL4, CABP2, CACNA1G, CAMK2B, CARF, CAVIN2, CCDC107, CDH13, CDH2, CDK5RAP3, CDS1, CEND1, CEP162, CHRNA3, CLDN7, CLEC11A, CRYBA4, CTSF, CTSV, DCP2, DDIT4L, DGKZ, DHRS13, DNAJC17, DNM1, EGR1, ELFN1, ELOVL3, EMID1, EMSY, ENPP1, EPAS1, EPB41L4B, EPGN, ERI1, ESPN, ESRRA, FAM13A, FAM234B, FEZF1, FPGT, GCK, GJB2, GJB6, GLOD5, GNG3, GOLPH3L, GPR152, GUCY1B1, GUSB, HCST, HGFAC, HHIPL1, HLF, HMOX2, HOXC6, HSD17B2, IGFBP2, IGSF9B, IL1R1, ISYNA1, ITM2C, ITPRID1, JARID2, KCTD10, KDELR1, KLF13, KMT2C, LAMA1, LMAN1, LMTK1, LRP1, LRP2BP, LTB4R2, LTBP1, LUC7L, LURAP1, LY6G6F, LYZ, MAGI1, MAN1A1, MAP4K1, MAPK13, MARCKS, MEX3D, MFAP3L, MIPOL1, MME, MORC2, MPZL2, MRRF, MYBPC1, MYRF, NECAB3, NKIRAS1, NPBWR2, NTNG2, NUDT12, ORMDL2, OSBPL7, PALM, PAPSS1, PAX9, PCDH7, PCSK1, PDE7A, PDGFD, PDPR, PDXP, PEX2, PEX7, PID1, PIK3R1, PINK1, PITPNC1, PLTP, PLXNA2, PNCK, PODXL2, PPM1N, PRKAR2B, PRSS23, PTK6, PUM2, RAC2, REPS2, RESF1, RNF126, RPL10, RPS6KA5, RRM2B, SCARB1, SDHAF3, SENP8, SEPSECS, SEPTIN5, SERPINB11, SLC17A7, SLC35A2, SLC39A4, SLC44A4, SLC51A, SOX12, SOX18, SP4, SPACA1, SPON2, SRP19, SSH1, STARD6, STON1, SYCE3, TCP11L1, TENT5C, TEX11, TGFBR3, THEM6, THNSL1, TLE2, TLE6, TMEM135, TNNI1, TPPP, TRIM29, TRPM6, TRPV3, UBA6, ULK1, USH1G, USP2, VPS13C, VPS37B, WNT11, ZNF2, ZNF609, ZNF667, ZP3
Column: 12985_2024_2611_MOESM1_ESM.xlsx-Sheet_4-NAME

Genes (109): ACOT11, ACYP1, ADCY3, ADCY9, AK4, AKAP17A, ANKRD13D, AP4M1, AQP9, BCAS1, BLTP1, C1QL1, CALHM6, CAV2, CCN4, CDC42EP5, CHMP1B, CIAO3, COPG1, CSRP3, CYRIA, DENND1C, DGKI, DRAXIN, DSP, ERCC1, EVPL, F2, F2RL1, FBXO30, GABARAPL2, GBE1, GOLGA2, GOLGA3, HEATR5A, HIP1, HOOK3, HSPA6, HYCC1, IDH1, ITPKA, KIF13B, LARGE1, LDB1, LLGL2, LPIN3, MAN1C1, MAP7D1, MED15, MET, MIB2, MOSPD2, MYO1E, MYOF, NAV2, NELFB, NKX6-3, NPTN, NTAN1, OBSCN, OSTF1, P2RX7, PKP1, POLD4, POMT1, PPP1R10, PPP2R3A, PPP3CA, PRR13, RABAC1, RNF38, RTN2, RTN4, S100A10, SERINC4, SH3YL1, SIDT2, SIRT6, SLC25A24, SPATA16, SPRN, ST3GAL4, STK32B, STX1A, SYNC, TAGLN2, TEF, TFG, THAP9, THSD1, TJP2, TMEM131, TMEM54, TRAPPC9, UEVLD, ULK2, VAMP3, VASP, WDR97, WFDC3, WNK1, XYLT2, YIF1B, YIPF3, ZBED5, ZFHX2, ZFYVE21, ZNF318, ZSCAN29
Column: 12985_2024_2611_MOESM1_ESM.xlsx-Sheet_5-NAME

Genes (722): ABCA12, ABCB6, ABLIM2, ABR, ACAA2, ACADSB, ACAT1, ACO1, ACP5, ACVR1, ADA, ADAMTS1, ADAMTSL1, ADAMTSL5, ADAR, ADAT2, ADCK1, ADGRF5, ADGRG7, ADGRV1, ADRA2A, ADSL, AGT, AIFM3, AK1, AKAP12, AKR7A2, ALAD, ALAS1, ALOX15B, ALPK1, AMZ2, ANGPTL2, ANKFY1, ANKMY1, ANKRD55, ANO10, ANO8, ANO9, ANXA1, AP5B1, APBB2, AQP1, AQP11, AQP5, AREG, ARHGAP8, ARHGEF6, ARL4C, ASF1A, ASF1B, ATF3, ATG9B, ATP1A1, ATP1B3, ATP8A1, AZI2, AZIN2, B3GNT5, B4GALNT3, B4GALT1, B9D2, BABAM2, BATF2, BAZ1A, BCAN, BCKDHB, BCS1L, BGN, BIRC3, BLM, BMERB1, BMP4, BOLA3, BRCA2, BRSK2, C18orf54, C19orf12, C1QL4, C1orf116, C21orf91, CABP2, CACNA1G, CAD, CAMK2D, CARS2, CASP10, CATSPERE, CAV1, CAVIN2, CBS, CBX2, CBX4, CBX6, CCDC80, CCL4, CCND3, CCNI2, CCR7, CCRL2, CD320, CD59, CD74, CD83, CD86, CD8A, CD99L2, CDC14A, CDC26, CDC45, CDC6, CDCA3, CDH16, CDK14, CDK5, CDKN1B, CDON, CDYL2, CELSR2, CENPM, CENPU, CENPX, CEP131, CFAP184, CFLAR, CHCHD10, CHID1, CHL1, CHRD, CHST3, CHTF18, CIAPIN1, CISD1, CLDN2, CLDN8, CLEC11A, CLIP2, CLSTN3, CLYBL, CMPK2, CMTM6, CNOT6, COA4, COL14A1, COL15A1, COL16A1, COL4A1, COL4A4, COL5A1, CPNE2, CPNE4, CPXM1, CREB3L1, CRTC2, CSDC2, CSE1L, CSF2, CSGALNACT2, CSMD1, CSPG5, CYB5A, CYC1, DAPP1, DDIT3, DENND11, DENR, DGKD, DHODH, DNAH10, DNAH11, DNAH6, DNAJB12, DNAJC10, DNMT3B, DNPEP, DOCK4, DPYD, DRC11, DUSP2, DYNC2H1, ECI2, EDN1, EEF1A1, EFHD1, EGFL7, EHD4, EID2, EIF2B3, EIF5B, ELF4, ELF5, ELN, ELOVL4, EMC9, EMP3, ENDOG, ENKUR, ENPP1, ENSA, EPAS1, EPN3, ERC2, ESCO2, ETS2, FAH, FAM174B, FAM177A1, FAM234A, FAM53B, FBXO7, FBXO9, FCHSD2, FGD6, FGF12, FGFRL1, FIBIN, FKBP4, FKBP5, FLAD1, FMNL1, FOS, FOXA1, FRMD4B, FRMD6, FSCN1, FSTL1, FZD3, GALNT12, GALNT15, GALNT16, GAS6, GCAT, GCNT1, GCNT3, GCSH, GEM, GFPT2, GGT5, GGT6, GJB1, GK, GLO1, GLTP, GMDS, GMIP, GNA15, GNAZ, GNB4, GPR153, GPR160, GPRC5B, GPX3, GPX4, GREM1, GRHL1, GRHL3, GRK3, GRK4, GSTCD, GTPBP2, GTSF1, GUF1, H2BC21, HBEGF, HCAR1, HECTD3, HES4, HGFAC, HHIPL2, HIBADH, HIC1, HIP1R, HLF, HMGCR, HMGN3, HMGN5, HNF4G, HNMT, HOXD10, HS6ST3, HSD11B1, HSD17B10, HSD17B2, HSD3B1, HSPA4, HSPB1, HSPD1, HUNK, IER5, IFI44, IFIH1, IFIT5, IGF2BP2, IGF2R, IGFBP4, IGFBP6, IGFBP7, IKZF4, IL10RB, IL15, IL1R1, IL20RA, IL2RA, IMMP2L, INHBB, INSIG1, INSRR, INTS11, IPO11, IPO7, IPO8, IQSEC2, IRF1, IRF5, IRF9, IRS2, ISG20, ISOC1, ISYNA1, ITGB6, ITPKC, ITSN1, IVD, KANSL1L, KCND2, KCNIP4, KCNJ2, KCNJ5, KCNK5, KCNK6, KCNMB4, KCNN2, KCTD12, KDM6B, KIAA0040, KIF3C, KLF5, KMT2E, KPTN, KRT18, KRT23, L3MBTL2, LAMA3, LAMB3, LAMC2, LARS1, LBX1, LDLR, LETM2, LIPE, LIPG, LITAF, LPCAT2, LRPPRC, LRR1, LRRC8C, LTBP2, LY75, MACROD1, MAFK, MAGEB3, MAP1B, MAP3K13, MARCKS, MARCKSL1, MASTL, MAU2, MAX, MCCC2, MCF2L, MCM8, MDH1, MDH2, MEIS1, METRNL, METTL23, MIS18A, MLEC, MLKL, MMACHC, MMP13, MMP20, MMP7, MND1, MOB3C, MOCS1, MREG, MRPL18, MRPL54, MRPS28, MSH2, MSMO1, MT1A, MTMR7, MTR, MTRFR, MUC13, MYO16, NAAA, NAALADL2, NAGK, NCAPD3, NFKB1, NFKB2, NFKBIA, NFKBID, NGF, NHERF1, NHERF4, NHS, NIPAL1, NKAIN1, NLRC5, NLRP3, NNT, NOP53, NOTCH4, NPR2, NPTX1, NRARP, NRBP2, NRTN, NT5DC1, NUAK2, NUDT14, NUP43, NXPH3, NXT2, OAS2, OCIAD2, ODF2L, OPTC, OVOL1, PABPC4, PAQR5, PAQR8, PARP11, PARP3, PARP8, PBK, PC, PCCA, PCLAF, PCSK5, PCYT1B, PDCL2, PDE1B, PDGFA, PDK3, PDSS1, PDSS2, PDZD4, PDZK1IP1, PEAK1, PEX5, PFAS, PGAP1, PGCKA1, PHACTR4, PHC2, PHF1, PHLDB3, PIGA, PIGK, PIGR, PIK3AP1, PIK3R2, PIWIL4, PKIA, PKMYT1, PKNOX2, PLAU, PLB1, PLCB3, PLD2, PLEKHA4, PLEKHG3, PLOD3, PLS1, PLSCR1, PLSCR4, PMM1, PODXL2, POGLUT2, POLA1, POLD1, POLD2, POLE, PPP2R2C, PRCP, PRDX1, PRELP, PREP, PRKAA2, PRKAR2B, PRKCD, PRKG1, PRNP, PROCR, PROM2, PRR5L, PRSS16, PRUNE1, PRUNE2, PRXL2B, PSMF1, PTGDR2, PTGES2, PTHLH, PTPN6, PTPRD, PXN, QPCT, QPCTL, QTGAL, RAB8B, RAD51, RALYL, RASGRP1, RASIP1, RASSF6, RBCK1, RBFA, RCAN1, REC8, REEP4, REEP6, RELA, RHBDL2, RHCG, RICTOR, RIPK2, RIPOR3, RMI1, RNASEL, RND1, RNF103, RPA2, RRBP1, RTN1, S100A1, S100A13, S100A16, S100A4, S100A5, S100A6, SAAL1, SACK1A, SAMD4A, SAMD9, SARM1, SAT2, SCML2, SCN3B, SDF2L1, SDR39U1, SEMA3D, SEMA7A, SEPTIN11, SERPINE2, SESN2, SESN3, SH2D5, SHB, SHISA5, SHOX2, SHROOM4, SIM1, SIPA1L1, SIX1, SIX5, SLC12A7, SLC16A12, SLC25A27, SLC25A29, SLC26A1, SLC26A2, SLC29A1, SLC2A2, SLC31A1, SLC39A8, SLC5A1, SLC5A6, SLC60A1, SLC6A9, SLC7A11, SLC9A6, SLK, SMAD1, SMAD7, SMAD9, SMARCA1, SMARCA2, SMC2, SNX25, SNX6, SORCS2, SPART, SPATA20, SPATA6, SPNS3, SPP1, SPR, SRBD1, SSBP4, SSRP1, SSUH2, ST8SIA2, STARD5, STAT5A, STK38L, STMN4, STN1, STRA6, SULT2A1, SUOX, SUSD3, SYPL2, TACC2, TAGAP, TAPBPL, TBC1D2, TBC1D31, TBC1D8, TBX15, TC2N, TCIM, TDP1, TECTA, TENT5C, TET1, TEX11, TEX2, TEX9, TFPI2, TFRC, THPO, THRA, TICAM1, TLX3, TM4SF1, TM4SF4, TMEM107, TMEM125, TMEM140, TMEM141, TMEM150C, TMEM200A, TMEM268, TMEM45B, TMEM63A, TMPRSS2, TMSB4X, TNFAIP2, TNNI1, TNS1, TONSL, TOR3A, TPP2, TPPP, TRAF1, TRIM16, TRIM21, TRIM25, TRIM26, TRIM38, TRIM39, TRIM40, TRIM47, TRIP10, TRPM8, TSC22D1, TSPAN1, TSPAN12, TUFM, UAP1L1, UBASH3B, UBE2D1, UBE2E2, UBE2Z, UBE3D, UNC5CL, UQCRC2, UROS, USP2, USP20, USP28, USP5, VARS1, VASH1, VAV3, VCAM1, VCL, VEZT, VGF, VIM, WASF3, WBP4, WDHD1, WDR90, WDR91, WFDC1, WIF1, WIPF1, WNT5B, WT1, XBP1, XIAP, XRCC6, ZBP1, ZBTB1, ZBTB17, ZBTB20, ZC3H12C, ZC3HAV1, ZEB1, ZEB2, ZHX2, ZNF341, ZNF628, ZNF710, ZNFX1
Column: 12985_2024_2611_MOESM6_ESM.xlsx-Sheet_1-Name

Genes (9): ACTB, CD74, CD86, MCM8, RAD51, RMI1, RPA2, TFRC, TUFM
Column: 12985_2024_2611_MOESM8_ESM.docx-0-Gene

Paper: PMC11681661
